Paper: PMC4292795
Source: Rummagene, which extracts columns of genes from supplementary tables. Genes are given as human symbols even where the study used another organism, and not in the table's order.

Column: NIHMS614693-supplement-supp_tables_and_figs.doc-7-Gene
Caption: **Supplementary Table 1a**
Genes (21): SPG7, SLC2A1, DIP2A, SMYD4, ANK1, PRPF8, UBE2O, ANKRD11, FOXK1, CDH23, RPL13, SERPINF2, RNF34, VSIR, PCNT, WDR81, GPAT4, CYGB, SERPINF1, RHBDF2, COQ7

Column: NIHMS614693-supplement-supp_tables_and_figs.doc-8-Gene; NIHMS614693-supplement-supp_tables_and_figs.doc-9-Gene; NIHMS614693-supplement-supp_tables_and_figs.doc-10-Gene
Caption: **Supplementary Table 1a**
Genes (7): SERPINF2, ANK1, RHBDF2, RNF34, CDH23, SERPINF1, RPL13
